Gene lists read by software from the paper's tables and supplementary files (Rummagene). Names were converted to human gene symbols, whatever the organism studied; row order is not kept.

Genes (7): BBS9, C12orf57, C5, C6, C7, C9, NUCLEOLIN
Column: 41467_2021_21484_MOESM4_ESM.docx-2-Bond_Lengths_for_22019145_0m_1
Caption: Supplementary Data 1

Paper: PMC7910576
